Paper: PMC6457168
Gene lists read by software from the paper's tables and supplementary files (Rummagene). Names were converted to human gene symbols, whatever the organism studied; row order is not kept.

Column: fphys-10-00370.nxml--Members
Caption: part of the proteins, the HECT E3s can be subdivided into three main families (**Table 1**)  Overview of the human HECT E3 ligase subfamilies with the respective members, including their domain organizationNEDD4, NEDD4-2, ITCH, WWP1, WWP2SMURF2SMURF1, HECW1, HECW2HERC1HERC2HERC3, HERC4, HERC5, HERC6E6APHUWE1HACE1TRIP12UBR5UBE3B, UBE3CHECTD1HECTD2, HECTD4HECTD3G2E3AREL1
Genes (11): AREL1 G2E3 HACE1 HECTD1 HECTD3 HERC1 HERC2 HUWE1 SMURF2 TRIP12 UBR5
